Paper: PMC8693623
Source: Rummagene, which extracts columns of genes from supplementary tables. Genes are given as human symbols even where the study used another organism, and not in the table's order.

Column: mmc2.xlsx-Feuil1-Unnamed_1
Caption: the list of differentially expressed genes between induced pluripotent stem cells (iPSCs)-shPCSK9 versus iPSCs-shCtrl (**Table S2**)  Table S2. List of differentially expressed genes following PCSK9 inhibition in human induced pluripotent stem cells (hiPSCs)The comparison was made between shCtrl-hiPSCs (n = 3) and shPCSK9-hiPSCs (n = 3)
Genes (195): DHCR24, TM7SF2, ARRDC4, MT1H, ZMPSTE24, LSS, STOX2, SOX3, CA8, NELFCD, TMEM8B, ADA, SLC39A8, KCNJ2, HLA-DMB, GARIN5A, ANG, SPON2, UFD1, SOCS3, CHST15, CD70, CNTNAP2, DUT, ALMS1, MYO5C, TIMP4, ACSS2, CHP2, IZUMO2, PPP1R17, CACNG6, KCNS1, GALR3, C4orf51, HHLA1, PPA1, FILIP1, MT1G, SLC3A2, SYT7, STAU2, NSA2, TSPO, ABHD12B, LHPP, CAVIN1, CLDN3, LRRN2, PLPP7, SLC38A5, BST2, RB1, TTC32, PFAS, PHYH, ZWINT, PLEKHA4, RGS5, VDR, MAT1A, KIF17, YIPF5, EBNA1BP2, ATP1B2, ESRP2, KNTC1, HNRNPM, SREBF1, DLG5, VSIG10, IDH1, SSC4D, MVP, LEFTY2, GDF1, WNT3, RBBP4, LCN15, MAFB, PPP6R1, CACFD1, SPP1, CST2, RNASE1, SFRP1, OTUD6B, VLDLR, PCSK9, PVALB, ESPL1, ATAD3B, CCT2, BRCC3, CYCS, ASMTL, ACTA1, COL9A2, VPS29, RND3, HSPA2, METRN, GNG7, PSMB9, RGS9, ASGR1, MT1A, AASS, TMEM54, CXCL3, FIGNL2, APOBEC3B, SPIB, PHC2, AFP, CAMK2N1, HEY1, JADE1, FAM111B, FERMT1, WDR77, ARSL, PDE4A, APOA1, F12, MT1E, RRM2, ODC1, DDX5, WWC2, PLAU, PCBD2, KLK6, IL17RD, FGF8, SYCE3, GNAZ, PARP1, SLC7A5, NPTX2, ITM2C, SCG5, EBI3, RGS10, MVD, ABCC3, HLA-DQB1, EEF1A2, FABP5, TXNIP, AP1S2, ZFP36L2, TNNI3, CYP51A1, TMSB4X, PSME3, MGARP, MVK, NODAL, ALOX5, RELB, CBR3, TMT1A, CYP2U1, CRAT, UHRF1, CLIP3, CD86, INMT, SYN3, MT1X, EXD3, DRD4, FBXO9, CYP2F1, CCKBR, IL21R, LUC7L, PDK1, INF2, MADCAM1, C3, LRRC3, PLA2G4C, SCGB3A2, BBS2, EMG1, DDX46, HSP90AA1, CACNG7, IRS2, HSD17B7, ICAM1, EZH2, HRAS
